Paper: PMC10763002
Gene lists read by software from the paper's tables and supplementary files (Rummagene). Names were converted to human gene symbols, whatever the organism studied; row order is not kept.

Column: 40360_2023_727_MOESM6_ESM.xls-SBAE_Drug_Targets-ADRA1A
Caption: 71 of the 84 (~ 85%) drug targets had either sex-biased gene expression (~ **6**)  Supplemental File 6: SBAE-associated drugs’ DrugBank ID (drug_id), known drug targets (targets), drug metabolism enzymes (enzyme), transporters (transporter), and carrier (carrier). This file also contains the list of SBAE-associated drug targets (SBAE_Drug_Targets) and drug metabolism enzymes (SBAE_Drug_ENZ)
Genes (83): GRIN3A OPRD1 DRD1 CHRM5 HTR2C C1QB CHRM2 ADRA2A CHRM3 HTR3A HTR6 ADRB3 AR SLC6A2 CHRNA3 CACNB2 FCGR2C GABRG2 CACNA1C HTR7 HRH1 OPRM1 GABRB3 DRD2 SCN5A GABRD HTR1A ADRA2B FCGR2B FCGR3A TOP2A SLC6A3 GABRQ CHRM1 HTR1D ADRB2 C1QC CHRM4 ADRB1 HRH2 GABRG1 GABRA6 PTGS2 ADRA1B OPRK1 PPARG NR1I2 CACNA1S DRD4 ATP4A CALM1 HTR2A C1R CALM3 FCGR1A DRD5 GABRP KIT GABRA4 CALM2 FCGR3B ADRA1D TNF KCNH2 GABRB2 GABRG3 GABRA2 HTR1E GABRA3 NR3C1 GABRA5 GABRE SLC6A4 DRD3 GABRA1 FCGR2A HTR1B GABRB1 PGR PPARA CHRNA4 ADRA2C PTGS1

Column: 40360_2023_727_MOESM6_ESM.xls-SBAE_Drug_Enz-CYP2D6
Genes (30): CYP1A1 UGT1A7 CYP3A7 CYP2C8 UGT2B4 CYP2A6 UGT2B15 UGT1A3 CYP3A7-CYP3A51P UGT1A10 UGT1A8 CYP2E1 MAOB CYP1B1 CYP3A43 CYP19A1 UGT1A1 CYP3A5 MAOA CYP2B6 UGT1A6 UGT2B7 XDH CYP2C19 UGT1A9 UGT1A4 PTGS1 CYP2C9 CYP1A2 CYP2C18
